Gene lists read by software from the paper's tables and supplementary files (Rummagene). Names were converted to human gene symbols, whatever the organism studied; row order is not kept.

Genes (143): B4GALNT4, INAFM1, THSD7A, RFTN2, QRICH1, NCKIPSD, ZBTB46, PGPEP1, MAP2K1, IGLON5, SGCD, KPNB1, RBMS1, QSOX2, PEX16, ASTN2, NCAM1, ITIH3, ZNF536, ABRA, TKT, GFRA3, TCF7L2, MSANTD1, GTF2IRD1, C3orf70, HTT, GNAI2, SLC39A8, CLIP1, ZNF589, OPCML, KDM2B, SLC25A20, UPF1, SORCS3, AGBL4, GNAI3, MRPL33, PLCL1, PBRM1, RETNLB, SYT7, CD47, CLP1, CENPA, DRD2, TMPRSS5, ASIC2, BAZ2B, CNNM2, ADARB1, XKR6, CAMKV, FOXP2, RFC2, NLGN1, STAB1, BPTF, WWP2, MLXIP, KDM3B, LONRF2, MAML3, TNNI3K, CHD7, YTHDC2, BSN, CIRSR, MON1A, FBXL17, PRKCD, IL20RB, PTK7, SIL1, SMARCC1, DCC, STRA6, HS6ST3, TMEM106B, GTF2I, MSRA, SCYL1, MFSD2B, KIF3B, ZDHHC5, CTNNA3, GALNT16, ZC3H7B, DAG1, POM121C, NFIB, MDGA2, PFKFB4, MEGF11, NEK6, RHOA, PHF21A, LTBP2, EMILIN1, MAU2, SLC38A3, REV1, TRAIP, OXR1, BRINP1, DPYSL5, PLCL2, IP6K1, DENND1A, PMFBP1, USP3, MAD1L1, HELZ, SLC35C1, ANKK1, RNF123, FTO, CADM2, UBAP2L, KMT2E, SPINK8, ATP13A1, SATB2, PCDH9, ELAVL4, RCC1L, ARIH2, LSM4, GPC6, ADD1, IP6K2, CRB2, NEGR1, RFT1, FCF1, PDE4B, OLFM4, BAZ2A, SPTBN2, DYRK1A, GIGYF2, ZDHHC21
Column: mmc1.xlsx-TableS12-Unnamed_19

Genes (956): AJM1, SLIT1, CACNA2D2, PRPH2, FIBP, GAL3ST3, CD52, PLGLB1, ITGA4, ARIH2, SLC38A3, CTSW, UBA7, EEF1AKMT3, PNPLA2, POLD4, EIF2S2, ZDHHC24, ETHE1, CYP1A1, IL20RB, BDNF, MSRA, GPN1, LGMN, ALOX12, THUMPD3, GMPPB, LMOD1, CFAP97D1, SMCO4, C1QL1, DNAJC30, ZNF541, AARS1, FNDC4, TMX2, HSPD1, EP300, PLB1, ATP5MC3, PIGV, CUL9, TM6SF2, ZNF540, GRN, MPHOSPH9, ILRUN, CTSB, FOXP2, CHMP4B, APOA2, CYB561D2, LRFN4, SORCS3, TBX6, PHACTR2, RBM23, NEK4, YLPM1, DDHD1, ZFP30, PGPEP1, PIDD1, CENPW, CENPA, HAX1, ACSS2, ERBB4, CHP1, CYP26C1, DPY19L1, DDB2, ITPKA, DPP3, LRRC37A, NME6, HSD3B7, BCKDK, MAPT, SFMBT1, C6orf62, TOB2, NOB1, MUSTN1, CHMP3, IL17RB, OIP5, FRAT1, ZNF771, DOC2A, MYBPHL, RHOBTB1, FGR, WDPCP, ARL17A, CDC25A, DZIP3, BDH2, RTEL1, BSN, NRBP1, ARL3, CDC42BPG, TSPAN3, NEIL1, NRBF2, SCAPER, YPEL4, DLST, SEC16B, ETFA, GSTM3, ASGR1, VPS37B, BCL7A, DAG1, FLT4, HPR, UBXN7, KNSTRN, FCN3, PRKCD, GDF15, SERPING1, AUNIP, CELF2, TMA7, SLC44A2, EXOSC6, IFI35, FCHO1, CDH9, IZUMO1, INA, BLK, SLC5A11, PNPO, TBL2, ZNF775, DPP4, RAB8B, SLC30A2, RHPN1, SLC35G5, IGF2BP2, STAC3, TLR9, GLI4, MANBA, KANSL1, ERI1, UBAP2L, INHBC, EDF1, SF1, FRAT2, PTK7, IHO1, GOSR2, ZNF585B, TRDN, PRG3, ZNF689, SNX10, G6PC3, SLC35G2, CCDC34, PBRM1, COA5, AFF3, RPL7L1, ATXN2, SEMA3B, CGREF1, APOB, MAPK3, PTGR2, BPTF, DEFB104B, CBX8, ANKRD36, HEXIM1, MSMB, ADARB1, SLC13A5, GNL3, DAGLA, CRIPTO, SLC5A6, POLR2L, FADS2, ZZZ3, RAB2A, ARHGEF7, ZNF683, ERAP2, PRG2, CENPM, CFL1, SLC19A1, CATSPERZ, SCAMP2, MED19, MAP2K1, TMEM106B, ASIC2, LAMA3, JMJD1C, DENND1A, CCDC152, ZNF23, CALN1, CD248, PHPT1, CPNE2, PDZRN4, RAB5C, B4GALNT4, PURG, KRTCAP3, AP2A2, CD151, DEFB134, ARHGAP9, HEMK1, ZNF345, SUFU, CD164L2, TM4SF19, KDM3B, ZNF571, GPR155, LTBP2, PPM1G, DNM2, KHK, STIMATE, ANKK1, USF1, SEMA3F, CHN1, PSEN2, ACO2, SRF, MAP3K6, LSMEM2, PLA2R1, CAMP, EHBP1L1, SH3BGRL3, PTPN3, DCP2, CSPG5, ALDH1L2, AK8, AOC1, NSUN5, SDR9C7, DRD2, MFHAS1, LCN12, NT5C2, SHISA5, RASSF1, RPAP1, MST1, CNIH2, NPC1, OLA1, SSBP4, MPI, NCAM1, PRRX1, XRCC1, AVPI1, NICN1, ROS1, MT1E, EXTL1, PITPNC1, SACK1E, SHTN1, CLEC18C, BCL7B, JMJD7, ASXL1, PDIK1L, ALS2CL, MAU2, NAGS, MCHR1, ATRAID, SNX11, ZNF486, PTPN9, GUCA1C, C5AR1, SNX17, ITGAX, PMM1, ANKS1A, CCS, RP1L1, XKR6, SPHK2, ABHD1, NAPRT, MFAP3L, ARID4A, SEMA3C, NOP14, KCNK3, CXCL12, STMN3, NEK9, LAMB2, HNMT, FFAR4, PPP1R3B, FNDC5, TSLIG2, MORN3, MCC, GTF2IRD2B, NISCH, TWIST1, SNX8, ZNF318, GRB10, TEX29, ACTR10, CCDC32, TEX15, LRRC55, STN1, CREB3L4, FUT2, FADS1, GLT8D1, MUS81, STYX, CHD7, CEND1, TMEM60, USP28, RNF168, CENPE, STRBP, ATXN7L2, UBXN11, FAM107B, SMAD3, PELI3, ZC2HC1C, GPIHBP1, SF3B3, PPM1M, ACBD4, PROCR, DHX58, VPS29, KCNG2, NDUFAF1, ZNF501, APEH, CHRNB2, FRA10AC1, TSSK6, VPS37D, MRPL33, ATP23, AACS, MLH3, SF3B2, CDIPT, ACADVL, MAP3K11, PPP1CB, MAPKBP1, S100PBP, LCNL1, CCDC9, SUPT7L, REV1, ANKRD29, SETD2, BLOC1S2, NBEAL2, PTTG1IP, TESMIN, COG4, NCOA7, ZNF569, PINLYP, MST1R, TIPIN, SF3B1, ZNF568, CHDH, NFAT5, WDR43, DCC, TTC12, TTC3, RGS17, RPP25, ZAP70, DDX55, PARP1, INAFM1, ACYP1, EHD4, FAM171A1, APLNR, GPR61, GGT7, PPP1R14B, TEF, MAP4, PAQR7, HERC1, NMT2, KIAA0753, COQ8A, DPYSL5, SNORC, CCDC92, ZNF573, SRP19, PLEKHH3, SLC35B4, FER, P4HTM, PLA2G4B, KCNK4, EFNB2, MIP, FTO, OPN3, MAP1LC3A, BCO2, PPP3CC, FUT8, FAM110D, WDR6, SCAI, KCNJ5, ATL2, BAHD1, CETP, ACTR1A, NPDC1, POC1B, CA11, ENO4, ZDHHC21, PAFAH2, TYRO3, ZBTB46, SPTBN5, MAPRE3, PSMB7, UNC79, SNU13, ASPHD1, DEUP1, NCK1, KAT8, SYTL1, TCF7L2, CRACR2B, MCM9, ZNF793, CRIP3, RTKN2, NCSTN, VKORC1, TCTN1, PIGP, KLHL26, CRTC1, STX1A, CRHR1, LRRC53, FBXW5, ZBTB39, SGSM2, TNFRSF13C, RFTN2, AGBL3, RNF40, FAM86B1, PAXX, TRIM63, TSGA10, DNAH1, AP5B1, PTPRJ, COMMD7, CBX3, SPINK8, NEGR1, DIS3L, RAB15, DCAF8, GTF2IRD2, MDFIC, RPS6KL1, STX1B, LRRC37A2, SCRN3, GRK4, GCKR, TPM1, ARHGAP19, ZDHHC18, ULK4, BAP1, LACTB, FADS3, SMAD1, MTFR1L, TCAIM, NUDC, CNPY3, LRRN3, PSMD9, NEK6, ZDHHC5, PEAK1, KDM3A, RPS6KA1, CWF19L1, UNC50, SPTB, SLC7A7, HMG20A, RALY, FAM167A, CDCA5, SMIM20, FDFT1, TBKBP1, RETREG3, PRDX5, ZNF585A, PCDH17, NCF1, PROX2, PGAP1, RPUSD2, ALAS1, SIPA1, TRIM73, CAD, ZNF852, RAB3IP, GAPVD1, SELENOK, LHX2, DHX30, SEC16A, SEZ6L2, CSDC2, KCNJ6, KANK2, MAMSTR, FLRT1, RASIP1, DEFB4A, NTN5, SNUPN, COPA, TOP1MT, LIMK1, CASQ1, RBM26, RMC1, KPNA2, GPC6, ITCH, ATP13A1, DNAJC27, MRM2, GPX1, ZNF646, RTN4RL2, DHDDS, IP6K2, DPYSL4, CFH, MYRF, CNOT12, ZNF404, CENPO, POM121C, INPP4A, PHLDB3, SNX15, PC, CCDC71, TP53I3, PITPNM1, CRLF1, MRPL30, NRG4, GLYCTK, C17orf58, MYOC, UBE2G2, BAZ1B, ANKS6, TOP6BL, TKT, RPLP2, HPCA, VSIG10L, TMEM219, KLC2, EPAS1, ARFGEF1, GIGYF2, ZNF660, BEST3, DOCK3, DHODH, NOTCH1, TCTA, CYP7B1, BUD23, ADAR, TRMT61B, CISD2, MEI1, NCAN, IFITM2, MYH15, GDF7, ISLR2, CHST3, CA8, TMEM140, UBE2L6, RSBN1L, CNTN5, UBE2D3, SYPL2, KIAA1143, NPC2, TSFM, KCTD13, MON1A, SLC68A1, CLDN23, TCTN2, LRRC61, ZNF445, SNX32, LCTL, ZNF664, PLAGL2, IGLON5, CLIC3, ITIH4, HSPE1, BBS1, PRSS53, NCKIPSD, PARD3, ZNF589, HTT, CHML, COASY, SETD1A, ROBO1, PMFBP1, GSS, GIPC2, SIGLEC9, GMEB2, HYAL3, KDM2B, TXNDC17, CNKSR1, FAM120AOS, BANK1, KCNH4, HPD, RAD9A, HSD17B1, TRIM50, ZFP41, LCAT, RNASEH2C, CD302, SERPINA5, TRAF2, EFCAB13, FUT1, MLXIPL, LRP1B, PSMC3IP, OSMR, ERAP1, FKBP2, PINX1, LCN8, SKAP2, SLC22A11, MAP1S, ACTN3, P2RX3, AGAP5, RSRC2, CCDC171, LTBP3, RPRML, R3HDM2, RNF24, SRGAP3, LTK, COBL, CDH17, FSTL3, PRKAR2A, WDSUB1, NME9, DEFB104A, ZNHIT6, HDAC5, CD36, HP, METTL15, BTBD7, PLGLB2, ZKSCAN7, GNAI2, FBXL22, POFUT4, CIB4, RMDN3, NMT1, APPL2, AMFR, WWP2, TMED10, COL7A1, BECN1, PRSS51, HYAL1, FAM13B, SLC35D4, LRGUK, LINGO1, RABL6, MAPKAPK3, PTBP2, RTF1, KCNJ13, BOLA2, ITIH3, RNF180, PPP6C, MSANTD1, DLK1, TXNL4B, GSDMD, C3orf18, CLEC18A, DESI1, ITGB6, NPEPPS, MAN2C1, CTSF, PPCDC, MLXIP, EFEMP2, ASF1A, PLCL1, EIF2B2, SSRP1, IMMP2L, POLR3H, SRR, TMEM120B, PPP1R14D, KCNN4, OLFM2, ZNF502, AREL1, TXNDC9, PGF, PTPN12, SLC2A4RG, CCDC200, ARL17B, ZNF785, NFKB1, NUSAP1, LY75, CWF19L2, QRICH1, KLK15, DALRD3, ANGPTL1, YIF1A, STMN1, NRP2, STOML1, MPP2, PARP3, SOX7, TRIM8, KCNK7, MRPS9, ATRIP, SGCD, MAD2L1BP, FUBP1, TRIM72, WIPF1, RPH3A, COQ10B, APOF, CEP85L, ZNF197, C3orf62, NQO1, PRSS36, TWF2, RAB3C, GATAD2B, NSF, LYG1, KIF20B, INKA1, CA12, CENPF, CYREN, CNTNAP1, ZNF607, WNT6, RNF123, SLC27A3, NACA, ACTR8, PDCD11, GSTP1, TSTD1, RSPO3, ZWILCH, PACS1, UBE2Q2, CCDC134, SLC39A8, ZNF668, ANKRD13D, PPP2R2D, ROBO2, KLHDC8B, FAM184A, ZNF696, RNF213, ANP32B, INO80E, TRPT1, RDH16, MRPL35, BACC1, STAB1, PSRC1, ANKRD36B, MED31, LRRC43, NDFIP2, RBM6, REEP2, TREX1, DCAKD, L3MBTL2, SORT1, TPCN2, GSAP, F2, RABEPK, QSOX2, HS6ST3, VEGFA, NEIL2, PCNX3, SPATA31H1, SLC9B1, TUBG2, ANKRD44, KLK1, ASTN2, MMP1, YPEL3, LDLRAP1, AMT, CLP1, SPDYC, DLG4, NRXN2, STX4, FAM216A, ABCA2, NT5DC2, CDC25B, REPIN1, CILP2, NGDN, TPD52L2, MTMR9, FUT7, FZD2, PYDC1, CDKN2D, SLC35C1, LEPROT, ZNF420, DNAJB4, XPNPEP3, ZBTB35, MLX, ZC3H7B, PALM2AKAP2, ADCY3, METTL1, ST3GAL5, NDUFAF3, CFAP119, HOXA2, ADO, TMEM214, SLC35F6, RBBP8, IVD, RFT1, PCSK1, B3GNT4, TMEM63A, COL18A1, MYO1A, GATD1, PPP2R3A, GALNT4, SIN3A, NCALD, NDST2, CYP27B1, PPP1R3A, OGFOD1, REEP3, RALGPS2
Column: mmc1.xlsx-TableS20-Unnamed_1

Genes (405): PPP3CA, TSFM, POLR2L, NMT2, STN1, DPP3, PACS1, HRAS, MEI1, TBX6, HIP1R, FEN1, SPTB, PLCD3, RHOA, SPHK2, SLC26A6, HMGN2, CHUK, CENPE, FUT8, RAB2A, STAG1, FADS1, CYREN, MST1R, TOB2, QRICH1, TBC1D2, HAX1, IP6K2, MUS81, MLXIP, ULK3, TUBG2, APEH, DAG1, HAPLN4, HAUS4, PCDH8, REV1, FTO, NICN1, EDNRB, PDPR, ALAS1, DCP2, BPTF, UBXN2A, LIN52, COQ8A, DPYSL5, CCS, NOB1, CLIP2, HSD17B1, TSGA10, MT1E, RETREG3, GNL3, NT5C2, NANS, CDC42BPA, ARL2, NUDC, EHBP1L1, ANGPTL1, ITIH4, NEURL1, MEA1, CFL1, GPN2, BICRA, NACA, MRS2, PTTG1IP, ZDHHC21, SLC9B1, DLST, NUP93, GPX1, DNAAF19, CRB1, AGBL3, CREB3L4, PPP3CC, PDZRN4, ZNF318, IFI35, RPS6KL1, HYAL3, RGS17, TKT, CILP2, CD8A, NUSAP1, TMEM60, EFTUD2, RABEPK, OXR1, MSL2, ZDHHC5, ATL2, CSDC2, MRPL2, LMOD1, GPIHBP1, RFT1, NALF1, CDHR5, BBS2, SF3B2, EIF2B4, HERC1, ZBTB46, NEXN, EEF1AKMT3, CRACR2B, TMEM140, TRPT1, CNPPD1, TOP1MT, MLX, ANO10, STAB1, RNF149, PRDX5, CENPW, EXOSC6, ATRAID, UGGT2, PRKCD, SNX10, CALHM2, GMIP, PLCL2, SLC35C1, ANKS1A, POLA2, BEST3, GPR137, LTBP2, DCAKD, WIPI1, IFT172, NFKB1, BLK, TEF, CATSPER1, LACTB, GRK4, AVIL, RBM23, B4GALNT4, NTN5, TEX15, YTHDC2, ZBTB41, DUSP3, MED19, ACTN1, PSTPIP1, SF3B3, ARSG, TIGD5, PREB, KPNA2, ZNF585B, LIME1, CARM1, ZNF197, DZIP3, KNTC1, UBE2D3, SHISA5, GATD1, CUL7, PPP6C, THUMPD3, ZNF501, BAP1, CDC42BPG, ATP6V0A1, UBA7, APH1B, RGS12, MRPL33, INPP5E, SYNDIG1L, TCTA, CUL9, STAT6, RPS6KA1, ATP23, KLC2, IL34, NME6, SUPT7L, MAPT, VWDE, DPP4, TTC12, SFMBT1, HEXIM2, FAM167A, SLC39A8, CWC27, CIRSR, HYAL1, GDPD3, GLYCTK, RIN1, NMT1, KIAA1143, MUSTN1, G6PC3, RPL7L1, MT1X, CA11, MORN3, MVP, DOC2A, MPP2, SP3, INA, CDC23, PLAAT3, RBM6, SPATA31H1, MAP3K11, NPC2, C6orf62, ANP32B, SLC27A3, MAP2K1, P4HTM, FBXW12, LTBP3, PSMD9, SNX32, HOXA9, SNAPC5, TPM1, MAN2C1, ZNF585A, CISD2, MCHR2, ID1, PIGV, OGFOD1, RPS27L, KRTCAP3, EIF2B1, DMTN, CWF19L1, AFF3, EFEMP2, UBE2Q2, MYRF, REEP2, ARPC5L, RHOBTB2, ARL4D, VAT1, GJC1, STIMATE, LY6H, CRTC2, MANBA, BRMS1, SERPING1, ARIH2, NT5DC2, CD5, FUT1, COG4, SLC16A6, AMT, MAPRE3, SART1, YPEL4, TIMM17A, SNX17, IHO1, TMEM106A, VPS37B, ZNF502, CGREF1, CDC42EP3, PPM1M, NAGLU, TREX1, DALRD3, CDC25A, RNF180, KPNB1, NCKIPSD, ATP5MK, RNASEH2C, NEK4, NPEPPS, CALHM1, ZNF506, WWP2, MCC, RASSF1, FAM120AOS, PTGR2, SNU13, MAPK3, SPCS1, RPP25, NRBP1, CTSW, PELI3, PIDD1, RMC1, DNAJB4, GATAD2B, STUM, GOSR1, KHK, SRP19, ANKK1, TBCC, ATRIP, BAZ2A, NCF1, PBRM1, ZNF445, PRKAR2A, SLC4A1AP, CTSF, NEMP1, CHRNA1, GLI4, HERPUD1, UBE2G2, BBS1, ZDHHC18, PLCL1, UCKL1, ADARB1, POC1B, UBAP2L, DENND1A, SYTL1, IMP3, GLT8D1, DENND1B, RSBN1L, NISCH, ESYT3, COL18A1, GMPPB, COASY, COX5A, C3orf62, PCGF6, GPN1, CLIP1, YPEL3, PLCB3, CYP7B1, BRCA1, POLR3H, ZNF589, ISCA2, NUDT21, TMEM106B, TIPIN, SMARCA4, ZNF707, USP45, GTF3C2, MT1F, CNTNAP1, HIGD1B, DNAH1, PPM1G, CLEC18A, WDR6, MST1, FIBP, ZNF420, RNF123, CSK, HSPD1, LRGUK, PRPH2, LRFN4, ZNF696, BAZ2B, CORO1A, KIF20B, KLHDC8B, SLC5A6, TMEM120B, PHACTR2, PNPLA2, FAM161B, CDCP1, YIF1A, PPP4C, ZNF683
Column: mmc1.xlsx-TableS21-Unnamed_1

Genes (576): NANS, COQ10B, RCN2, RALY, EPAS1, ARID4A, HS6ST3, PSMC6, MFHAS1, SBNO1, PARD3, TRIM32, CAST, LRP1B, VKORC1, NEK4, APLNR, TIPIN, ZNF502, SRPK2, ZNF501, VPS37D, APH1B, PSIP1, TPM1, SH3BGRL3, PRG2, GPR155, ITCH, CNNM2, GAL, LRRC55, CENPE, BSN, PTPN3, MFSD2B, CA12, GNL3, ALAS1, OVOL1, LTBP2, YARS1, ATL2, KCNK3, THSD7A, ZNF852, RBM4B, KLHL29, COQ8A, LONRF2, PRRX1, MYL4, HERC1, SNAPC5, STRA6, SACK1E, CHDH, TYRO3, THUMPD3, HDAC5, WWP2, HIP1R, DNAJC5G, GALNT12, NLGN1, YLPM1, IP6K2, LCNL1, PHTF2, KCNJ13, GNAO1, IL18, ASXL1, DCC, PLCL1, TPCN2, GLT8D1, EXOC6, COL24A1, GSS, SOX7, TMEM101, STYX, DIABLO, ATAD2B, CNKSR1, MTSS2, HIP1, MSI2, LACTB, CTSW, RNASEH2C, GLI1, ARMH4, ERI1, RASSF1, KHK, TBX6, PRR30, KIF20B, PITPNC1, MANBA, PDIK1L, HOXA3, ETS2, DYNLRB1, PAFAH2, RSRC2, RBM5, TMEM258, ZBTB20, SPHK2, ZWILCH, UBE2D3, DHX30, ZNF513, RNF123, DUSP6, NCAN, AUTS2, GABBR2, SETD5, PLEKHH3, NUP93, DTNB, MAMSTR, SLC4A1, RUNDC1, RPLP2, GPN2, PSEN2, ADD1, MCC, KIT, SORCS3, MT1H, CCDC62, CDHR4, RASIP1, SEZ6L2, IP6K1, ITGA2B, RGS17, WDR6, USP4, SMCO4, CALN1, NACA, HP, FAM120A, ZKSCAN7, EIF2S2, ARL4D, MT1B, PLCD3, MLXIP, HCK, MT3, SLC9B1, HSPD1, APEH, ARID1A, GLYCTK, ASPHD1, RMC1, TMEM59L, COBL, AS3MT, SLC43A3, GFRA3, P4HTM, SYTL1, NRXN2, HNRNPA0, NRBP1, MPV17, DIS3L, PCSK1, MT1E, MAP3K11, PRDM13, AGBL4, VPS37B, SLC30A3, IFNA6, MACROD1, MT4, PPM1M, BCL11A, DUSP3, UPK3B, NHSL3, PIK3R1, TRIM63, RPS6KA1, TRPS1, USP3, RFT1, RELA, ITPKB, KPNB1, MYRF, FAM13B, MAP4, MEGF11, TNRC6A, CLEC18A, ZNF512, USP19, KLHL3, USP28, ZNF536, GNAT1, NCOA6, NEDD4L, RHOA, NUSAP1, TWF2, SFMBT1, BORCS7, DNAJC30, PLXNB1, GPATCH3, PRG3, CDK2AP1, PDE4B, FOSL1, CSDC2, FOXP2, ANKRD44, NFAT5, BANK1, SCYL1, MYH7B, NT5DC2, NPC1, RSBN1L, ETV1, ELAVL4, PTGDS, VEGFA, CCDC85A, C3orf62, NPDC1, XKR6, ENO4, BCL7B, NISCH, GPX1, EXTL1, FADS2, FIBP, MIDEAS, ADARB1, DNMT3A, ARIH2, PRKCD, NFKB1, BLK, CREB3L1, VWDE, FZD9, PLCL2, CADM2, BBS2, KLHDC8B, CCDC171, BCL7A, FCN3, SPCS1, MAPRE3, CGREF1, YPEL3, EHBP1L1, ENTPD2, COPA, TPM3, DALRD3, CFL1, CDH9, SLC30A2, RFTN2, SCAI, CETP, ITIH3, WNK4, TEF, BAZ1B, REV1, RP1L1, ATG9B, ANKS6, UBXN2A, RALGPS2, ADAR, SNRK, PHF2, BPTF, TRIM54, BAP1, CUX2, RPS27L, ROBO2, KMT2E, SF3B2, INA, PMFBP1, CEP55, RAB2A, PPY, CNOT12, APC, FEN1, RUNX1T1, ZNF197, DNAH10, UNC50, PTK7, STAB1, MPHOSPH9, GAPVD1, DPYSL5, TENM2, SGCD, HIVEP2, FKBP6, CISD2, UQCC5, DHDDS, TCF7L2, MT2A, FUT8, SERPINB12, CCT2, MSRA, DRD2, UBA7, TTC12, STX1A, SHTN1, TCTA, CYP7B1, FBXL17, MT1M, NQO1, DHX38, RBKS, CSPG5, MRPL33, AK5, GATAD2B, PINX1, ANGPTL8, PHF21A, CTNNA3, CACNA1D, PTN, UBAP2L, GNAI2, LSAMP, ZNF445, IFT172, TESMIN, RPL4, EFEMP2, CIRSR, GSAP, RSPO3, FOCAD, MED19, HYAL3, DCAKD, STIMATE, LDLRAP1, JMJD1C, ZDHHC5, LGR4, CAVIN1, EIF2B4, LRRC7, SEMA3G, FNDC5, ARHGEF25, SALL1, CD300LG, NCAM1, PSMA3, DPYD, CDC42EP3, FAM167A, ZW10, REEP2, SPATA31H1, KNL1, MT1G, OIP5, ACYP1, ITIH4, CLP1, GNPNAT1, MST1, CCDC85B, RBMS1, C17orf58, PDZRN4, ACTR1B, FADS3, HERPUD1, TBL2, GPC6, PTGES3, KIAA1143, LYPLAL1, KDF1, ACTR10, NSUN5, LRP1, ASTN2, NRBF2, HSPE1, DENND1A, RBP4, TKT, RPL10A, WDR82, QTRT1, RFLNA, DNAJB4, NUDC, CUL7, FUT1, PCNX3, RAB15, S100PBP, CYP26A1, PIGU, FOXP1, ZNF76, WDCP, IZUMO1, GTF3C2, FRMD8, BAZ2B, TLCD3B, TRNP1, CDCA5, MAP2K1, C8orf74, HPCA, ANP32B, LPAR2, IMPDH2, RAB3IL1, DAG1, MPP3, HMGA2, RNF19B, FADS1, HSPA5, LCTL, CDC25C, CCDC92, LTBP3, RILPL2, IHO1, TP53INP2, POM121, ZFHX3, CENPW, PBX4, SF3B1, OPCML, BDNF, MT1F, ANKS1A, FOSL2, BEND5, PBRM1, FFAR4, TUBG2, CHD7, PTBP2, QRICH1, ATP6V0A1, SIPA1, MAML3, PPP1R3A, KCNH2, PIGV, SEMA3F, ANKK1, EDNRB, SNX10, PYY, SLC9B2, GCKR, CCDC34, TXNL4B, RBM6, ABHD14A, STMN1, NICN1, SERPING1, TRIM50, CNIH2, CAMKV, MT1X, GIPC2, PCDH9, KPNA2, TRIM14, CENPA, ZNF35, MLXIPL, PSMD14, NEGR1, SPTB, FUT2, HYAL1, REEP3, UNC79, AFF3, NT5C2, KIF20A, TDRD15, GJC1, GFAP, PACS1, C11orf24, MT1A, CLIP1, PRKAR2A, APOB, COL18A1, EMILIN1, CHMP3, FAM171A2, NAB2, ELN, ZNF664, TNNC1, BUD23, ZNRD2, ITIH1, PREB, TUBG1, TSPAN3, BABAM2, ABHD14B, IFNE, SLC39A8, ATP5F1B, R3HDM2, AMFR, MTMR9, NOS3, KCNJ5, HEXIM1, RPH3A, HPR, PITPNM2, IGF2BP2, SATB2, MAD1L1, BHLHE22, ZDHHC18, ARHGEF7, ISLR, TMEM106B, LAMB2, GIGYF2, SREBF2, ROBO1, KCNJ15, ZCCHC8, LIN28A
Column: mmc1.xlsx-TableS22-Unnamed_1

Paper: PMC11743124 (part 1 of 2)
